Paper: PMC12020080
Source: Rummagene, which extracts columns of genes from supplementary tables. Genes are given as human symbols even where the study used another organism, and not in the table's order.

Column: 12866_2025_3933_MOESM1_ESM.xls-Intimal_Theckinnig-Genes
Genes (27): ACADL, ACTN2, ATP1A2, BAG2, BAMBI, BTC, CAB39L, CNTN1, CNTN4, INPP5A, KCNK17, KCNMA1, LGR6, MPP7, MYBL1, NTN1, PDE8B, PIP5K1B, RBP4, REEP1, RGS5, SBSPON, SCUBE3, SLC22A3, TPH1, TTLL7, ZEB1

Column: 12866_2025_3933_MOESM2_ESM.xlsx-GSE67141-gene
Genes (314): A4GALT, ABCG2, ABHD2, ABTB2, ACSL1, ADA, ADAM19, ADRA2B, AFAP1L1, AK8, ALOX15B, AMPD3, ANKRD1, ANKRD22, AQP3, AREG, ARHGAP23, ARHGEF3, ASCL2, ASTL, ATP2B4, BASP1, BATF, BCL2, BCL2A1, BIRC3, C11orf21, C11orf96, C1QTNF1, C1orf162, C2CD4A, C2CD4B, CA12, CACNA1G, CACNB4, CCL1, CCL15, CCL19, CCL20, CCL3, CCL3L1, CCL3L3, CCL4, CCL4L1, CCL4L2, CCL5, CCR7, CD163, CD1A, CD1C, CD200R1, CD200R1L, CD274, CD300E, CD36, CD38, CD40, CD48, CD70, CD80, CD82, CD93, CDC42EP2, CDC42EP5, CHST1, CLDN10, CLEC10A, CLEC4E, CLEC6A, COXFA4L3, CRABP2, CRACD, CREB5, CRH, CSF2, CSF3, CSPG4, CSRP2, CST6, CXCL1, CXCL2, CXCL3, CXCL5, CXCL8, CYP7B1, DDIT4, DDX60, DEPDC7, DHRS11, DHRS2, DHRS9, DLL4, DOCK3, DOCK4, DRAM1, DUSP5, DYRK3, E2F1, E2F7, EBI3, EDN1, EFR3B, EHD1, ELOVL7, EREG, ESPNL, ETS2, EVL, F13A1, F3, FA2H, FAM124A, FAM131B, FAM177B, FBN2, FCAR, FCN1, FFAR4, FOXQ1, G0S2, GADD45A, GAL3ST2, GALNT12, GBP1, GBP4, GCH1, GCNA, GFPT2, GFRA2, GIMAP8, GJB2, GNG7, GP1BA, GPAT2, GPC1, GPC5, GRAMD1A, GREM1, GSDME, GUCY1B1, HBEGF, HES1, HES4, HEY1, HIC1, HRH2, HS3ST3A1, HS3ST3B1, IDO1, IER3, IER5L, IGFBP4, IL10, IL12A, IL12B, IL15RA, IL1A, IL1B, IL23A, IL27, IL2RA, IL6, INHBA, IRAK2, IRF6, ISG15, ITGA3, ITGB8, ITPK1, JAK3, KCNA3, KCNJ2, KISS1R, KLF4, KRT23, LAD1, LAMB3, LAMP3, LHFPL6, LIF, LRG1, LRRC32, MAFA, MAP1A, MAP1LC3A, MAP3K8, MARCKS, MCOLN2, MET, MMP1, MMP14, MMP7, MN1, MNDA, MVB12B, MYO10, MYO1B, MYO1G, MYORG, NAIP, NAMPT, NCCRP1, NCF1, NEFH, NEFM, NES, NFKBIA, NFKBIZ, NID1, NINJ1, NKX3-1, NPR1, NT5DC3, NT5E, NUPR1, NXPH4, OAS1, PALM2AKAP2, PDCD1, PDE4B, PDE4D, PERP, PFKFB3, PI3, PIK3R6, PKIA, PLA2G4A, PLAT, PLAUR, PMAIP1, PPIF, PPP1R17, PSD3, PTGES, PTGIR, PTGS2, RAB11FIP4, RAB39A, RASGRP1, RASL11A, RCAN1, RGS14, RHBDF2, RHCG, RHOV, RILPL2, RNF144B, SCIMP, SCN1B, SEMA3G, SEMA4C, SERPINB1, SERPINB2, SERPINB7, SERPINB9, SGPP2, SLAMF1, SLAMF7, SLC25A37, SLC2A6, SLC30A3, SLC37A2, SLC39A8, SLC60A1, SLC7A5, SNAI1, SOD2, SORT1, SOX8, SRSF12, STAC2, STARD9, STAT4, STK26, STK32C, SYNPO2, TACSTD2, TCF7L1, THBD, THBS1, TIE1, TIMP1, TLCD3A, TM4SF1, TMEM114, TMEM121B, TMEM130, TMEM131L, TMEM236, TNF, TNFAIP2, TNFAIP3, TNFAIP6, TNFRSF21, TNFRSF4, TNFRSF9, TNFSF15, TNFSF9, TNIP3, TRAF1, TREM2, TREML4, TSC22D3, TTC9, TWIST1, TXN, UNC13A, UNC5B, VNN1, WDFY4, ZC3H12A, ZNF467, ZNF641, ZNF792

Column: 12866_2025_3933_MOESM2_ESM.xlsx-E-MTAB-1922-GeneSymbol
Genes (924): ABAT, ABCA1, ABCA3, ABCA4, ABCA6, ABCA8, ABCC2, ABCC3, ABHD8, ABI3BP, ABLIM3, ACKR3, ACSL3, ACTA2, ACTBL2, ACTG2, ACTN1, ACTN3, ACYP1, ADA, ADAM19, ADAMTS1, ADAMTS10, ADAMTS14, ADAMTS4, ADAMTS5, ADAMTS6, ADAMTSL1, ADAMTSL4, ADD3, ADGRA2, ADGRG1, ADGRG6, ADH1A, ADH1C, ADHFE1, ADM, ADORA2A, ADORA2B, ADRA1B, AGT, AHNAK2, AKAP13, AKR1B10, AKR1C1, ALDH1A1, ALDH3A2, ALDH6A1, ALPK2, AMOT, AMOTL1, AMPD3, ANGPT1, ANGPT2, ANGPTL4, ANK1, ANKFY1, ANKRD13A, ANKRD35, ANTXR2, ANXA10, ANXA3, AOX1, AP1S3, APC2, APOC1, APOE, APOL6, AQP5, ARHGAP18, ARHGAP24, ARHGAP26, ARHGAP31, ARHGAP42, ARHGAP44, ARHGAP6, ARHGEF17, ARHGEF28, ARHGEF3, ARHGEF9, ARID5A, ARID5B, ARL4C, ARMH1, ARNT2, ARRDC3, ARSI, ARSL, ART4, ASB2, ASPM, ATAD2, ATF3, ATP10A, ATP6V0E2, ATP8B1, ATXN1, AVPI1, B3GNT2, BAALC, BAHCC1, BATF2, BCHE, BDKRB1, BDKRB2, BDNF, BEX1, BGN, BHLHE40, BIRC3, BMAL2, BMF, BMP1, BMP2, BNC2, BPGM, BTG1, BTN2A2, C11orf87, C14orf132, C1QB, C1QTNF5, C1RL, C1orf167, C22orf15, C5, C5AR1, C5orf46, CA12, CA4, CACNG6, CALD1, CALHM2, CAMK1G, CAND2, CARD16, CASP1, CAST, CAVIN2, CBR3, CBX7, CCBE1, CCDC102B, CCDC125, CCDC196, CCDC3, CCDC68, CCDC81, CCDC85B, CCL1, CCL11, CCL7, CCN2, CCN4, CCN5, CCNO, CCNYL1, CD200, CD302, CDCA2, CDCP1, CDH18, CDKN2B, CDNF, CDX1, CEBPD, CELA2A, CELA2B, CELF2, CEMIP, CENPN, CEP70, CFAP206, CFAP251, CGNL1, CH25H, CHD7, CHEK1, CHEK2, CHST11, CHST2, CHST3, CHST6, CHSY1, CHSY3, CISH, CIT, CITED2, CITED4, CLDN1, CLDN11, CLDN14, CLEC18B, CLEC2B, CLGN, CLIC3, CLIP2, CLMP, CMKLR2, CNGA1, CNIH3, CNN1, CNNM2, CNTN3, COL13A1, COL14A1, COL15A1, COL18A1, COL27A1, COL4A1, COL4A2, COL5A3, COL6A3, COL8A2, COLEC12, CPA4, CPED1, CRISPLD1, CRISPLD2, CROT, CSF1R, CSRNP1, CTHRC1, CTSC, CTSK, CTTNBP2, CX3CL1, CXCL8, CXXC5, CYB5A, CYGB, CYP2S1, CYTH3, DAAM2, DAB2IP, DAND5, DBNDD2, DBP, DCLK2, DDIT4L, DEPTOR, DGAT2, DGKE, DHRS1, DHRS13, DHRS3, DIO2, DIRAS3, DISC1, DKK1, DOCK11, DOCK3, DOK5, DPF3, DPP4, DPT, DPYD, DPYSL3, DRAM1, DSEL, DSP, DTNA, DTWD1, DTWD2, DYNC2H1, DZIP1L, EBF1, EDNRA, EDNRB, EEIG2, EFNA1, EFNB1, EGR1, EGR3, EIF5A2, ELAPOR2, ELN, EMILIN2, ENC1, ENOX1, ENPP2, EPHA2, EPHA5, EPHB2, EPHX2, EPSTI1, ERCC6, EREG, ERRFI1, ESM1, ETS1, ETS2, ETV1, ETV6, EVI2A, EVL, EXOC6, F2RL1, FABP5, FAIM2, FAM111A, FAM20A, FAM221A, FAXDC2, FBXO27, FGF1, FGF16, FGF5, FGF7, FGFR3, FHL2, FHL3, FIBIN, FIG4, FLOT2, FLRT3, FMNL3, FMOD, FNIP2, FOS, FRAS1, FRMD5, FRMD8, FST, FSTL3, FURIN, FYCO1, FZD1, FZD4, FZD7, G0S2, GADD45A, GADD45B, GALM, GAREM1, GAS1, GATA2, GBP1, GBP2, GCHFR, GCNT1, GDF5, GEN1, GFOD1, GGT5, GHR, GKAP1, GLIPR2, GLRB, GLRX, GMPR, GNG11, GNG2, GPER1, GPM6B, GPR39, GPRC5A, GPRC5B, GPRC5C, GREM2, GSAP, GSG1, GUCY1A1, GUCY1A2, GUCY1B1, GULP1, GYG2, HAS2, HBEGF, HECW2, HES1, HES4, HES5, HEY1, HEY2, HEYL, HHIP, HIC1, HIGD1B, HJURP, HMGA1, HMGA2, HOXA5, HOXA7, HS6ST3, HSBP1L1, HSD17B6, HSD17B8, HSD3B7, HSPA2, HSPA4L, HTR2B, HTRA3, ID1, ID2, ID3, ID4, IER3, IFIT1, IFNE, IFNGR1, IGF2, IGFBP5, IKZF2, IL17B, IL17RD, IL18R1, IL18RAP, IL1A, IL21R, IL33R, IL34, IL7, INHBA, INPP5D, IRAK1BP1, ISG20, ISYNA1, ITGA1, ITGA11, ITGA2, ITGA6, ITGB3, ITGB8, JADE2, JAG1, JPH2, JUNB, KANK1, KBTBD11, KBTBD3, KCNAB1, KCNE4, KCNIP3, KCNJ2, KCNJ8, KCNK2, KCNMA1, KCNN3, KCTD8, KDM8, KIAA1755, KIF18A, KLF10, KLF15, KLF4, KLF9, KLHDC9, KRR1, KRT18, KRT19, KRT7, KRTAP1-5, KSR1, LACC1, LAMB3, LDB2, LGMN, LGR4, LIMD2, LIMK2, LIMS1, LIPC, LIPG, LIPH, LMCD1, LMO2, LMO3, LONRF2, LOXL3, LOXL4, LPAR1, LRIG3, LRRC15, LRRC32, LRRC75A, LRRC8C, LRRC8D, LRRK2, LRRN3, LSP1, LZTS1, MAFK, MAL2, MALL, MAN1A1, MAN1C1, MANSC1, MAP2, MAP3K8, MASP1, MAZ, MBP, MC4R, MCAM, MCOLN2, MEGF6, MEIS1, MESP1, MET, METTL27, MEX3B, MGARP, MICALL2, MITF, MLPH, MLXIP, MPRIP, MRAP2, MROH8, MRTFB, MT1B, MT1E, MT1F, MT1G, MT1H, MT1HL1, MT1M, MT1X, MT2A, MTSS1, MYB, MYBL1, MYH10, MYH9, MYLK2, MYO15A, MYOZ2, NABP1, NAMPT, NAV1, NCEH1, NCKAP5, NES, NET1, NEURL1B, NFE2L3, NFKBIZ, NGEF, NGFR, NHERF1, NHERF2, NHS, NIPAL3, NKAIN4, NLGN1, NME5, NMT2, NMU, NOD1, NOTCH1, NOTCH3, NOTCH4, NOX4, NPAS2, NPR3, NPTX1, NPTXR, NR3C1, NREP, NSD2, NT5DC1, NT5DC2, NT5E, NXPE2, OCIAD2, OGFRL1, OLFM2, OLFML2A, OLFML2B, OSBPL8, OXTR, PAG1, PALM2AKAP2, PARD3, PARD6A, PC, PCDH18, PCDHGC3, PCSK1, PCSK6, PDE1C, PDE3A, PDE4B, PDGFA, PDGFD, PDGFRA, PDGFRB, PDLIM3, PDZRN3, PER3, PF4, PGBD3, PGGHG, PGM2L1, PGPEP1, PHLDA1, PHLDB1, PHOSPHO2, PIK3R1, PIM2, PIP, PITPNC1, PKIA, PKNOX2, PKP3, PLAAT3, PLAT, PLAU, PLCE1, PLD1, PLD6, PLEKHA6, PLEKHG2, PLEKHG3, PLEKHG4, PLPP1, PLPP4, PLPPR4, PLSCR4, PLXDC1, PLXDC2, PLXND1, PM20D2, PMEPA1, PML, PNMA8A, PODXL, POPDC1, PPARGC1B, PPIP5K1, PPL, PPP1R14C, PPP1R3B, PPP2R2D, PPP4R4, PREB, PRIM2, PRKAB2, PRKCA, PRKG1, PRMT2IP, PRNP, PRR15, PRR16, PRR5, PRR5L, PRRT2, PRRT3, PRSS2, PRSS3, PRSS35, PRUNE2, PSEN2, PTGER4, PTGFR, PTGIS, PTH1R, PTK2, PTX3, PYROXD2, RAC2, RADIL, RALGPS2, RAMP1, RASD1, RASSF2, RASSF5, RASSF7, RBM47, RDH10, RDH5, RECK, RFLNA, RFLNB, RGCC, RGN, RGS17, RGS2, RGS4, RGS7BP, RHBDF2, RHOJ, RHOU, RILP, RIMBP3, RIN3, RIPK4, RIPOR3, RMI2, RNF112, RNF121, RNF122, RNF144A, RNF152, RPSA, RTKN2, RTL3, S100A3, S1PR1, S1PR5, SALL2, SAMD3, SAMD5, SASH1, SAT1, SCARA3, SCG2, SCML1, SCN9A, SDC2, SDC4, SEMA3A, SEMA3C, SEMA3D, SEMA3G, SEMA4C, SEMA5B, SERAC1, SERINC5, SERPINA3, SERPINB2, SERTAD2, SFR1, SFRP1, SGCD, SGPL1, SH3BGRL2, SH3D19, SH3PXD2A, SHC4, SHROOM3, SKA1, SLC14A1, SLC15A4, SLC16A12, SLC16A4, SLC16A7, SLC16A9, SLC17A9, SLC1A1, SLC1A2, SLC1A4, SLC20A1, SLC23A2, SLC25A23, SLC25A40, SLC29A1, SLC2A1, SLC30A3, SLC35F3, SLC39A8, SLC40A1, SLC43A3, SLC48A1, SLC6A6, SLC7A14, SLC7A2, SLC7A4, SLC7A8, SLC9A9, SLCO2A1, SLITRK4, SMAD3, SMC6, SMIM43, SNAI1, SNAI2, SNCA, SNTB1, SOCS3, SOD2, SORBS2, SOST, SOX4, SOX9, SPARCL1, SPATS2L, SPC24, SPHK1, SPOCD1, SPON2, SPP1, SPRY1, SPTLC3, SSTR1, ST3GAL2, ST3GAL6, STAR, STAU2, STC1, STC2, STEAP1, STEAP2, STEAP3, STK17A, STMN1, STON1, STON1-GTF2A1L, STRA6, STRIP2, SUCNR1, SULF2, SULT1B1, SULT1E1, SUMF2, SUSD2, SVEP1, SYBU, SYNPO2, TACC2, TAGLN2, TBC1D2B, TBX2, TCAIM, TCEA3, TCP11L2, TDO2, TENT5B, TES, TGFB1, TGFB3, TGFBI, TGFBR1, TGFBR2, TGFBR3, TGM2, THBD, THSD4, THY1, TIMP3, TIPARP, TLE4, TM4SF1, TM7SF2, TMC4, TMEFF2, TMEM100, TMEM106C, TMEM119, TMEM130, TMEM132B, TMEM158, TMEM192, TMEM200A, TMEM204, TMEM217, TMEM25, TMEM38A, TMEM45A, TMT1A, TMTC1, TMTC2, TMTC4, TMX4, TNFAIP6, TNFAIP8, TNFRSF11B, TNFRSF21, TNFRSF8, TNFSF13B, TNFSF14, TNFSF4, TNFSF9, TNIK, TNNC2, TNNT3, TNS1, TNXB, TOR4A, TP53TG3, TPK1, TPM1, TPST2, TPX2, TRAF5, TRIB1, TRIM2, TRIM5, TRIOBP, TSHZ2, TSLP, TSPAN11, TSPAN8, TSPAN9, TTYH2, TUFT1, TWSG1, TXNRD1, UACA, UBASH3B, UBXN2B, UNC5B, UPB1, UPP1, USP53, VASN, VCAM1, VEGFC, VIT, VSIR, VSTM4, VWA5A, VWCE, WNT2B, WNT4, WNT5A, WWC1, WWTR1, XAF1, XYLT1, YPEL4, ZDHHC23, ZEB2, ZFP1, ZMIZ2, ZNF365, ZNF395, ZNF423, ZNF469, ZNF697, ZNF93, ZSCAN16, ZSCAN31

Column: 12866_2025_3933_MOESM2_ESM.xlsx-E-MTAB-3955-Gene_Symbol
Genes (1212): ABCA4, ABCB11, ABHD1, ACAN, ACHE, ACLY, ACOX3, ACSM2B, ACTA2, ACTBL2, ACTG2, ACTN1, ACTN3, ACTR3, ADA, ADAM19, ADAMTS10, ADAMTS12, ADAMTS14, ADAMTS15, ADAMTS4, ADAMTS5, ADAMTS9, ADARB1, ADCYAP1, ADGRG6, ADORA2A, ADORA2B, AEBP1, AEN, AFAP1L2, AFP, AGPAT5, AGT, AIF1L, AKAP13, AKR1B10, AKR1B15, AKT3, ALDH1A1, ALDH1B1, ALDH1L2, ALMS1, ALPK2, ALPL, ALYREF, AMD1, AMOTL1, ANGPT2, ANK1, ANKRD1, ANKRD37, ANKRD50, ANO6, AOC3, AP3M2, AP5Z1, APBB1IP, APC2, APEX2, APOC1, APOE, AQP1, AQP8, AR, ARFGAP1, ARHGAP24, ARHGAP26, ARHGAP42, ARHGEF17, ARHGEF2, ARHGEF37, ARHGEF7, ARHGEF9, ARID5A, ARL4C, ARL5B, ARMCX5, ARPC5, ARRDC4, ARSI, ARSJ, ART4, ARX, ASB18, ASNS, ATAD3A, ATAD3B, ATG101, ATP10A, ATP13A2, ATP1A1, ATP1A4, ATP6V0B, ATXN1, AVEN, AZIN2, B3GNT2, B4GALNT1, B4GALT2, B4GALT3, BAALC, BAHCC1, BCAR1, BCL11A, BCL2L11, BCL7A, BCL9L, BEND3, BEST3, BET1L, BEX1, BGN, BHLHE40, BMF, BMP1, BMP8A, BNC1, BOP1, BORCS6, BPGM, BRD4, BTG1, BYSL, C11orf24, C11orf96, C11orf97, C14orf180, C17orf107, C17orf58, C1QTNF3, C1QTNF5, C1QTNF6, C22orf42, C2CD2, C2CD2L, C3orf80, C5orf46, C8orf48, CA2, CA4, CAB39L, CABP4, CACNA1B, CACNA1H, CACNB1, CAD, CALCRL, CALD1, CALHM2, CALHM5, CAP2, CAST, CASTOR1, CBLN2, CCDC102B, CCDC3, CCDC70, CCDC81, CCDC9, CCL1, CCL11, CCL2, CCL26, CCN1, CCN2, CCN4, CCNA1, CCNE1, CCNYL1, CD2BP2, CD58, CD8B, CDC42EP1, CDK19, CDK6, CDKL5, CDKN1C, CDKN2B, CDR2L, CDX1, CELA2A, CELA2B, CELF3, CENPN, CERS6, CFAP184, CFAP45, CGNL1, CGREF1, CH25H, CHAC1, CHD2, CHPF2, CHST11, CHST15, CHST2, CHST3, CHST7, CHSY1, CHSY3, CILP, CISH, CLDN14, CLEC18B, CLIC6, CLIP2, CLN6, CLOCK, CMKLR1, CMPK2, CNGA1, CNN1, CNN3, CNNM2, COBLL1, COL18A1, COL21A1, COL24A1, COL27A1, COL4A1, COL4A2, COL5A1, COL5A2, COL5A3, COPG1, CORO7, COX4I2, COXFA4L2, CPAP, CRABP2, CRACR2A, CREB3L1, CREB3L2, CRH, CRHBP, CRISPLD2, CRTC3, CRYAB, CSF1R, CSPP1, CSRP2, CST9L, CT55, CTH, CTHRC1, CTPS1, CTSC, CX3CL1, CXCL1, CXCL2, CXCL3, CXCL6, CYCS, CYGB, CYP27B1, CYSTM1, CYTH3, DAAM2, DAB2IP, DACT1, DAND5, DAPK3, DBNDD2, DCAF13, DCLK2, DCTN1, DDAH1, DDIT4, DDR1, DDX21, DDX39A, DDX54, DEFB104B, DEPP1, DEPTOR, DHDDS, DHRS7B, DHRS9, DHX37, DIRAS1, DISC1, DKC1, DLC1, DLG1, DMTN, DNAJC6, DNPEP, DOK1, DPEP3, DPH2, DPPA5, DPT, DRC10, DSE, DSP, DSTN, DVL3, DYNC1LI1, DYRK2, DZIP1L, EBF1, ECRG4, EDNRA, EEF1AKMT4, EFHD1, EFNA4, EFNB1, EIF2B3, EIF2S2, EIF4EBP1, ELF4, ELMOD1, ELN, EMILIN2, EML1, EN1, ENC1, ENPP2, ENTPD2, ENTPD7, EPAS1, EPHB2, ERRFI1, ERVV-2, ETS1, ETV6, EVL, EZH2, F12, F2R, F2RL1, FABP5, FAM107A, FAM110B, FAM156B, FAM222A, FAM81A, FANCC, FARP1, FASN, FAT1, FBH1, FBLIM1, FBLN5, FBXL12, FBXL13, FBXL16, FBXW10B, FCRLA, FEN1, FGD4, FGF1, FGFR3, FHIP2B, FHL3, FLNA, FMNL3, FMO3, FMOD, FNIP2, FOSL2, FOXK1, FOXL1, FOXS1, FPR3, FRK, FRMD6, FRY, FSCN1, FSTL1, FSTL3, FUS, FUT4, FZD4, FZD8, FZD9, G0S2, GAB1, GABPB1, GADD45A, GADD45B, GADD45G, GAL, GAL3ST4, GALNT2, GAREM1, GARS1, GATAD2A, GBA2, GBP1, GCSAML, GEM, GEN1, GGT5, GHR, GIMAP4, GJA4, GJC1, GLIPR2, GLIS1, GLIS3, GMPPB, GNA12, GNG2, GNL3, GOLT1B, GORASP2, GP1BB, GPC1, GPC2, GPM6B, GPR153, GPR52, GPRASP1, GPRC5C, GPX3, GPX7, GRHL1, GRIK2, GRIN2D, GSG1, GSN, GSTA2, GTPBP6, GUCY1A1, GUCY1B1, HACD1, HAPLN3, HAUS7, HBEGF, HCAR2, HEATR5A, HECW2, HES1, HES4, HES5, HEY1, HEY2, HEYL, HIGD1B, HIVEP1, HLA-F, HMGB3, HMOX1, HNRNPAB, HPDL, HS6ST1, HSD11B1, HSD17B14, HSPA2, HTRA3, ID3, ID4, IDH2, IER3, IFNGR1, IFRD2, IFT43, IGF2, IGFN1, IL12RB1, IL15RA, IL17B, IL18R1, IL1B, IL21R, IL32, IL33, IL33R, IL34, IL40, IL9, IMP4, IMPA2, INA, INHBA, INHBC, INPP5K, IPO4, IRX3, ISG20, ISYNA1, ITGA1, ITGA11, ITGA3, ITGA5, ITGB3, ITPRIPL2, IVNS1ABP, IWS1, JADE3, JAG1, JAM3, JARID2, JMJD6, JPH2, JPT1, JUNB, KALRN, KAZN, KBTBD11, KCND2, KCNE4, KCNG1, KCNH4, KCNK4, KCNK6, KCNN3, KCNQ4, KCNS3, KCTD10, KCTD15, KDELR2, KIAA1549L, KIAA1755, KIF17, KIF9, KIFAP3, KIRREL1, KITLG, KLC2, KLF10, KLF11, KLF7, KLF9, KLHDC8B, KLHL29, KLRC1, KPNA2, KRT14, KRT18, KRT4, KRT7, KRT74, KRT83, KRTAP19-5, KRTAP4-11, L3HYPDH, LAMA2, LAMA3, LAMB1, LAMB3, LAPTM4A, LCE2B, LCE3A, LECT2, LGALSL, LGI2, LGMN, LGR4, LGR6, LHFPL2, LHFPL6, LIMK2, LIMS1, LIMS4, LIN7A, LIPG, LITAF, LMCD1, LMO2, LMOD1, LOXL3, LRCH1, LRCH2, LRP4, LRRC15, LRRC32, LRRC59, LRRC74B, LRRC8E, LRTOMT, LSP1, LYL1, LYRM4, LZTS1, MACO1, MAFB, MAFK, MAGED2, MAGED4B, MAL, MAMDC2, MAMDC4, MAMLD1, MAP2, MAP2K3, MAPK10, MAPKAPK2, MAPRE2, MARCKSL1, MARCO, MAST4, MATN3, MB21D2, MBP, MCAM, MCM4, MCPH1, MDFIC, ME3, MED14, MED8, MEF2C, MEGF6, MELTF, METRN, METTL1, METTL21A, MEX3A, MEX3B, MFAP3L, MFGE8, MFSD12, MFSD2A, MICAL2, MICALL2, MID1IP1, MIER2, MIIP, MINAR1, MKKS, MLC1, MLXIP, MMP11, MMP16, MOCS1, MPP3, MPRIP, MRAP2, MROH6, MRPL2, MRTFA, MRTFB, MRTO4, MSC, MSN, MSRB3, MSX1, MTA2, MTFP1, MTHFD2, MTSS2, MX2, MXRA5, MYBBP1A, MYBPC3, MYC, MYCL, MYH10, MYH11, MYH3, MYH9, MYL2, MYL9, MYLK, MYLK2, MYO19, NAA11, NAB1, NACC2, NAV1, NCALD, NCBP3, NCF2, NCOA7, NDEL1, NECAB2, NECTIN4, NEDD9, NEFL, NEMP2, NEU3, NEURL1B, NEURL3, NEUROD4, NFKBIB, NGFR, NHERF1, NHERF2, NHS, NID2, NKAIN1, NKAIN4, NLE1, NLRP1, NLRP10, NMD3, NMNAT2, NOCT, NOD1, NOP2, NOS1, NOTCH1, NOTCH3, NOTCH4, NOX4, NPC1, NPHS1, NPPC, NR2C2AP, NRARP, NREP, NT5DC2, NT5DC3, NTF3, NTF4, NTN1, NTN4, NUAK1, NUAK2, NXF3, NXN, NXPH4, OAF, OAS2, ODF2, OLFM2, OLFM4, OLFML2A, OLFML2B, OMD, OR10A5, OR10G4, OR13H1, OR2A42, OR2G2, OR5M3, OR5V1, OR8B3, ORM2, OXNAD1, P2RY14, P3H2, P4HA3, PACSIN2, PAG1, PALMD, PANK1, PANX3, PAQR5, PCDH1, PCDHA5, PCDHGC5, PCGF3, PCK2, PCSK1, PCSK5, PDE3A, PDGFA, PDGFRB, PDLIM3, PDLIM7, PDRG1, PDSS1, PEA15, PELI1, PELO, PES1, PF4, PGAM5, PGGHG, PGM2L1, PGM3, PHETA2, PHLDA2, PHLDB1, PHTF2, PI15, PIGW, PIK3C2B, PIM1, PITPNC1, PITX2, PKNOX2, PLA2G2A, PLA2G5, PLCE1, PLD1, PLEKHG2, PLEKHG3, PLEKHH3, PLPP1, PLPP4, PLPPR4, PLXDC1, PLXND1, PMEPA1, PNO1, POFUT2, POLR1G, POLR3D, POMT2, POPDC1, POT1, POTEF, PPAN, PPAN-P2RY11, PPARGC1B, PPFIBP2, PPIF, PPM1L, PPP1R13L, PPP1R14C, PPP1R15B, PPP1R3B, PPP3CC, PPRC1, PRAG1, PREB, PRKAB2, PRKAR2B, PRMT2IP, PROCR, PRPS1, PRPS1L1, PRR22, PRR5, PRR5L, PRSS35, PSAT1, PTCH2, PTH1R, PTK2, PTPDC1, PTPN3, PTPRCAP, PUM3, PUS1, PUS7, PVRIG, PWWP2B, PXDN, PYCR1, QRFP, QSOX1, QTMAN, RAB11FIP1, RAB23, RAB33A, RAB42, RABGAP1, RAC3, RAD51, RAD51D, RADIL, RAI14, RAI2, RANBP17, RAPGEF3, RAPGEF6, RARB, RASAL2, RASD1, RASGRP1, RASGRP4, RASL10B, RASL11B, RASSF4, RBM24, RCAN1, RCL1, REEP3, REEP4, RELT, RFC2, RFLNB, RFTN1, RGMB, RGS7, RHBDF2, RHOBTB1, RHOJ, RIN3, RIOK2, RIPK4, RITA1, RNF121, RNF122, RNF144A, RNF144B, RNF152, RNF180, ROBO2, ROR1, RP2, RPL27A, RRAD, RRBP1, RREB1, RRH, RRP9, RSPO1, RTL3, RUNX1, RUNX1T1, RYR1, RYR3, S100A11, S100A3, S1PR2, S1PR5, SAMD5, SAR1A, SARS1, SASH1, SAT1, SCD5, SCIN, SDC2, SEC16A, SEC24D, SEC61B, SELENOS, SEMA3G, SEMA5B, SEPTIN11, SEPTIN4, SEPTIN5, SEPTIN8, SERINC5, SERP1, SERPINA3, SERPINA6, SERPINE1, SERPINH1, SERPINI2, SESN3, SETBP1, SETD7, SFMBT1, SFRP2, SGCA, SGIP1, SGK1, SGPL1, SH2D3C, SH2D5, SH3KBP1, SH3PXD2A, SH3PXD2B, SH3RF1, SH3RF3, SHISAL2A, SHMT2, SHQ1, SINHCAF, SIX2, SLC12A8, SLC15A4, SLC16A12, SLC17A9, SLC1A4, SLC22A23, SLC24A3, SLC25A13, SLC25A25, SLC25A32, SLC25A48, SLC27A4, SLC29A1, SLC30A3, SLC32A1, SLC35A2, SLC35C1, SLC38A12, SLC38A5, SLC39A11, SLC39A7, SLC3A2, SLC4A2, SLC5A6, SLC6A13, SLC6A17, SLC6A7, SLC7A1, SLC7A11, SLC7A5, SLC8B1, SLCO2A1, SLX1A, SLX4IP, SMAD3, SMAD7, SMARCB1, SMC4, SMC6, SMCO4, SMIM24, SMTN, SNAI1, SNAI2, SNRPA1, SNTG2, SOCS2, SORBS2, SOX3, SOX4, SPARC, SPARCL1, SPATS2L, SPECC1, SPECC1L, SPHK1, SPNS1, SPOCD1, SPON1, SPON2, SPP1, SPRR2F, SPRR3, SRA1, SRC, SRF, SRFBP1, SRM, SRPRB, SRSF2, SSH1, SSTR2, ST3GAL2, ST6GALNAC3, ST6GALNAC5, STAB2, STAC, STARD13, STARD4, STAT1, STBD1, STC2, STK24, STK26, STOM, STRA6, STX18, STX3, STX6, SULF2, SUSD4, SUSD6, SYDE1, SYNDIG1, SYNPO2L, SYPL2, SYTL2, TACC2, TAF13, TAGLN, TAGLN2, TANC1, TAS2R1, TASP1, TBC1D10A, TBC1D12, TBC1D22B, TBC1D2B, TBC1D8B, TBX2, TBX22, TBX3, TCIRG1, TCP11L2, TDG, TDO2, TEAD2, TEAD4, TENM2, TENT5C, TES, TEX19, TEX29, TFPI, TGFB1, TGFB1I1, TGFB2, TGFB3, TGFBI, TGFBR1, TGM2, THAP9, THBS1, THBS2, THPO, THY1, TIMM17A, TIMM44, TLE3, TLN1, TMC4, TMC6, TMED9, TMEM11, TMEM132A, TMEM176A, TMEM198, TMEM204, TMEM217, TMEM268, TMEM270, TMEM45A, TMEM51, TMEM65, TMEM91, TMIGD2, TMSB15A, TNFAIP3, TNFAIP6, TNFSF10, TNFSF4, TNN, TNNT3, TNS3, TOMM40, TP53INP2, TPCN1, TPM1, TPM2, TPO, TPST2, TPX2, TRAF3IP2, TRAF4, TRAF5, TRAK1, TRIB1, TRIB3, TRIM27, TRIM34, TRIM37, TRIM5, TRIM59, TRIM6, TRMT1, TRPC4, TSLIG3A, TSPAN11, TSPAN13, TTF2, TTYH2, TUBA1A, TUBB, TUBB2A, TUBB6, TUFT1, UACA, UBALD1, UBASH3B, UBD, UBE3B, UBQLNL, UCK2, UCMA, UGT3A2, ULBP1, ULK1, ULK4, UNC5B, UPB1, UPP1, URB2, UROD, USP31, VARS1, VASP, VLDLR, VMP1, VNN2, VSTM2L, VSTM4, WBP1L, WDR4, WIPI1, WNT2B, WNT4, WNT5B, WWC1, WWTR1, XAF1, XAGE2, XBP1, XRCC4, YARS1, YIF1A, YPEL2, YRDC, YWHAH, ZBTB18, ZBTB24, ZC3H12A, ZEB2, ZFAND5, ZHX2, ZNF207, ZNF22, ZNF263, ZNF286A, ZNF3, ZNF300, ZNF35, ZNF423, ZNF469, ZNF527, ZNF550, ZNF672, ZNF697, ZNF699, ZNF783, ZNF841, ZPR1, ZSCAN2, ZSWIM5
